Paper: PMC7986630
Source: Rummagene, which extracts columns of genes from supplementary tables. Genes are given as human symbols even where the study used another organism, and not in the table's order.

Column: MEC-30-1281-s002.xlsx-Suppl_Table_S5-Unnamed_11
Caption: of 150 samples were collected from five regions across eight locations (Figure 1b; Table **S1**)  Table S1‐S7  Click here for additional data file
Genes (96): RDH13, RNF207, PKNOX2, WDFY1, BAAT, SLC9A1, WWP1, ABCC8, ZNF32, MISP3, ANO1, RECK, GRIP1, VWA1, AOX1, PRKG1, TRIM35, CSGALNACT1, GALNT8, AKAP1, DPM2, PLEKHM2, RALGPS1, GOLIM4, C1QL4, MUC2, SCYL2, VDR, CHST10, SLC4A3, NLRP12, SSPN, MTDH, PRAF2, ABCD3, USP6NL, LDLRAD3, PRKG2, SSBP3, PDIA3, MYOF, CNTNAP5, PAX1, SLC29A3, STK38L, RABL2A, GNAI3, SLC23A2, FAXC, ACOT11, PHF12, IMMP2L, TRPS1, RNF126, SLC25A44, TRIM25, CPNE3, PDGFRL, DDIAS, USP43, CYB561, ARID2, MET, CPT1A, GJA1, TRPM2, DEPDC1B, KCNQ2, CRP, TMOD1, ZNF385D, GLIS2, RAC1, CAPN2, STIP1, PRKDC, CNGB3, SERAC1, CHST11, ANPEP, ACSF2, KRR1, KIFAP3, TNNI2, IL6ST, BRWD3, LIPH, SHPK, BHLHA15, ACY3, COPB2, GFI1B, MLKL, SLC27A2, PTP4A2, HDHD5
